Gene lists read by software from the paper's tables and supplementary files (Rummagene). Names were converted to human gene symbols, whatever the organism studied; row order is not kept.

Genes (6): PIK3R1, SMTN, TMEM60, RBBP6, MYO10, GPCPD1
Column: v1.xml-TABLE_1-Abbreviation

Genes (11): RAPGEF2, COL4A1, PLEKHA8, EXOG, OGFR, WASHC5, AFF2, EIF4B, FKBP4, CWC22, GMPR
Column: v1.xml-TABLE_2-Abbreviation

Paper: PMC5054744
